Source: Rummagene, which extracts columns of genes from supplementary tables. Genes are given as human symbols even where the study used another organism, and not in the table's order.

Genes (1154): ABCA1, ABCB1, ABCC4, ABCC5, ABCG1, ABHD17C, ABHD3, ABR, ABTB2, ABTB3, ACSL4, ACSM3, ACTB, ACTG1, ACTN1, ACY3, ADAM19, ADAM28, ADAMTS6, ADARB1, ADCY9, ADGRB3, ADGRE2, ADGRE5, ADGRG5, ADGRG6, ADGRL3, AFF3, AHCYL2, AHNAK, AHR, AHSP, AIG1, AKAP13, AKAP6, AKR1C3, ALCAM, ALDH1A1, ALDH2, ALOX5, ALOX5AP, AMMECR1, ANGPT1, ANGPT2, ANK3, ANKH, ANKRD6, ANLN, ANP32E, ANTXR2, ANXA1, ANXA2, AOAH, AP1S3, APBB2, APOC1, APOLD1, APP, AREG, ARHGAP10, ARHGAP11A, ARHGAP11B, ARHGAP21, ARHGAP25, ARHGAP26, ARHGAP31, ARHGAP32, ARHGAP42, ARID5B, ARL15, ARL4C, ARL6IP1, ARSI, ASAP1, ASF1B, ASPM, ATAD2, ATAD5, ATF3, ATF7IP2, ATP10A, ATP10D, ATP11A, ATP2B1, ATP2C1, ATP5IF1, ATP5MC1, ATP5MC3, ATP8B4, AURKB, AUTS2, AVP, AXL, AZU1, BAALC, BACH2, BAHCC1, BANK1, BARD1, BASP1, BBS9, BCAR3, BCL2, BEX1, BHLHE40, BICC1, BID, BIRC5, BLM, BLNK, BLVRB, BMP2K, BOLA3, BRCA1, BRCA2, BRIP1, BTG2, BUB1, BUB1B, C12orf75, C1QBP, C1QTNF4, CA1, CA2, CABLES1, CACNB2, CACNB4, CACYBP, CADM1, CALCRL, CALM2, CALN1, CALR, CAMK1D, CAMK2D, CAMKMT, CARD11, CARMIL1, CASK, CAST, CAT, CCDC112, CCDC150, CCDC200, CCDC50, CCDC7, CCNA2, CCNB1, CCNB2, CCND3, CCNE2, CCSER1, CCT5, CCT6A, CD44, CD48, CD52, CD63, CD69, CD74, CD79A, CD79B, CD83, CD86, CD96, CDC25C, CDC42BPA, CDC45, CDC6, CDCA2, CDCA4, CDCA5, CDCA8, CDK1, CDK4, CDKN1A, CDKN2D, CDKN3, CDR2, CDT1, CEBPA, CEBPB, CEBPD, CELF2, CEMIP, CENPA, CENPE, CENPF, CENPH, CENPK, CENPM, CENPN, CENPP, CENPU, CENPW, CENPX, CEP112, CEP128, CEP152, CEP55, CFD, CHAF1A, CHEK1, CHRM3, CHST11, CIB2, CIITA, CIP2A, CIT, CITED2, CITED4, CKAP2L, CKB, CKS1B, CKS2, CLDN10, CLEC11A, CLEC12A, CLECL1, CLNK, CLSPN, CMTM8, CNKSR3, CNR2, COBLL1, COL23A1, COL24A1, COLGALT2, CORO1A, COTL1, CPA3, CPED1, CPM, CPPED1, CPQ, CPVL, CRACD, CRADD, CREB5, CRIM1, CRIP1, CRYBG1, CSF2RA, CSF2RB, CSF3R, CSGALNACT1, CSKMT, CST3, CST7, CSTA, CTDSPL, CTNNAL1, CTNNBL1, CTSG, CTSH, CTSZ, CUBN, CUX2, CXCR4, CYB5D2, CYBA, CYBB, CYP7B1, CYRIA, CYTH3, CYTH4, CYTL1, DAAM1, DACH1, DAD1, DAPP1, DCLK2, DDI2, DDIT4, DENND1A, DEPTOR, DGKD, DHFR, DHRS3, DIAPH2, DIAPH3, DISC1, DISP1, DIXDC1, DLGAP5, DNA2, DNAH14, DNAJA4, DNAJC6, DNAJC9, DNM3, DNMT1, DNPH1, DNTT, DOCK1, DOCK10, DOCK3, DOCK4, DOCK5, DPH6, DPP10, DPYSL3, DSCC1, DST, DTL, DTNA, DTWD2, DTX4, DTYMK, DUSP1, DUSP2, DUSP4, DUSP5, DUSP6, DUT, DYNC2H1, DYNLL1, E2F1, E2F2, E2F7, E2F8, EBF1, EBF4, ECE1, ECT2, EEF1B2, EEPD1, EIF3A, EIF5A, ELANE, ELL2, ELMO1, ELN, ELOVL6, ELOVL7, ELP4, EMILIN2, EMP1, EMP3, ENPP2, ENTPD1, EPB41L2, EPB41L3, EPHB1, EPS8, EPSTI1, EREG, ERG, ESCO2, ESR1, ETV3, ETV6, EVI5, EXO1, EXOC6B, EXT1, F13A1, FABP5, FAM107B, FAM111B, FAM13A, FAM20C, FANCA, FANCC, FANCD2, FANCI, FBN2, FBXL13, FBXL20, FBXO5, FBXW7, FCER1G, FCGR2A, FCGRT, FCHSD2, FECH, FEN1, FER, FERMT3, FGD4, FGF13, FGFR1, FGR, FHIP1A, FHIT, FHL1, FKBP4, FLT3, FMN1, FNDC3B, FOS, FOSB, FOSL1, FOSL2, FOXM1, FOXO1, FRY, FTH1, FXN, FYB1, GADD45A, GADD45B, GALC, GALNT14, GALNT3, GAPDH, GAS7, GCNT2, GFRA1, GINS2, GLRX, GLRX5, GLT1D1, GLUL, GMNN, GMPR, GNAI1, GNG2, GNG7, GPAT3, GPC6, GPHN, GPR137C, GPR155, GPR183, GPRIN3, GRAMD1B, GRB10, GRK3, GRK5, GSN, GSTP1, GTSE1, GTSF1, GXYLT2, GYPC, GZMB, H1-0, H1-10, H1-2, H1-3, H1-4, H1-5, H2AC11, H2AC12, H2AC13, H2AC14, H2AC16, H2AC17, H2AC20, H2AC6, H2AX, H2AZ1, H2BC9, H3-3B, H3C10, H3C2, H3C4, H3C7, H3C8, H4C3, H4C8, H4C9, HAVCR2, HBA1, HBB, HBD, HBEGF, HBG1, HBG2, HCK, HCST, HDAC9, HDX, HEBP1, HELLS, HERPUD1, HGF, HIP1, HIVEP3, HJURP, HLA-DPA1, HLA-DPB1, HLA-DQA1, HLA-DQB1, HLA-DRA, HLA-DRB1, HLTF, HMBS, HMGA1, HMGB1, HMGB2, HMGN2, HMGN5, HMMR, HNRNPA2B1, HNRNPAB, HNRNPLL, HOPX, HPGD, HRH2, HSP90AA1, HSP90AB1, HSP90B1, HSPA1A, HSPA5, HSPA8, HSPD1, HSPE1, HSPH1, ICAM1, ID2, IER2, IER3, IFI27, IFI30, IFI6, IFITM3, IGF2R, IGFBP2, IGFBP7, IGLL1, IGSF6, IL10RA, IL12RB2, IL1RAP, IL2RA, IL7, IMMP2L, INCENP, INPP4B, IQCJ-SCHIP1, IQGAP3, IRF1, IRF4, IRF8, ISG15, ISOC2, ITGA9, ITGAL, ITGAX, ITGB2, ITGB7, ITGB8, ITM2C, ITPR2, JAM3, JAML, JAZF1, JCHAIN, JUN, JUNB, KAZN, KCNE5, KCNH8, KCNK6, KCNQ3, KCNQ5, KHDRBS2, KHDRBS3, KIAA0825, KIAA1328, KIAA1958, KIF11, KIF14, KIF15, KIF18B, KIF20B, KIF26B, KIF2C, KIF4A, KIFC1, KIT, KLF2, KLF4, KLF6, KLHL13, KNL1, KSR1, KYNU, L3MBTL4, LCA5, LCP1, LDHA, LDLRAD3, LDLRAD4, LEPR, LGALS1, LGMN, LHFPL6, LIG1, LILRB4, LITAF, LMNA, LMNB1, LMO4, LPCAT3, LRIG1, LRMDA, LRRC75A, LRRC8C, LSP1, LST1, LTB, LXN, LY86, LYAR, LYN, LYZ, MACC1, MAD2L1, MAFF, MAGI3, MAK, MALRD1, MALT1, MAMDC2, MAML2, MAN1A1, MANF, MAP2K1, MAP2K2, MAP3K8, MARCHF1, MARCHF3, MARCKS, MARCKSL1, MAST4, MASTL, MB21D2, MBOAT2, MCL1, MCM10, MCM3, MCM4, MCM5, MCM6, MCM7, MCOLN2, MCTP1, MCTP2, MDFIC, MDK, MDM2, MECOM, MED12L, MEF2A, MEF2C, MEIS1, MELK, MGST1, MICAL2, MICOS10, MIF, MIMS2, MINPP1, MITF, MKI67, MLLT3, MMRN1, MMS22L, MND1, MOB1B, MOB3B, MOK, MPC2, MPEG1, MPO, MPP7, MPST, MROH8, MRPL12, MRPS34, MS4A6A, MT-CO2, MT-CO3, MT-ND5, MT1X, MT2A, MTHFD1L, MTSS1, MXD3, MYADM, MYBL2, MYC, MYH10, MYLK, MYO1D, MYO1E, MYO1F, MYOF, MZB1, NAA38, NAALADL2, NAMPT, NASP, NAV1, NBEA, NCALD, NCAPG, NCAPG2, NCAPH, NCS1, NDC1, NDC80, NDUFS5, NEDD4L, NEDD9, NEGR1, NEK10, NEK2, NETO2, NFIA, NFIL3, NFKB1, NFKBIA, NFKBIZ, NHSL1, NIBAN1, NIBAN3, NKAIN2, NKG7, NME1, NME4, NMNAT3, NOP10, NPDC1, NPW, NR4A1, NR4A2, NR4A3, NRG4, NRGN, NUCKS1, NUCLEOLIN, NUF2, NUSAP1, OASL, OAT, ODC1, ORC1, ORC6, OSBPL3, OSM, OTULINL, P2RY14, P2RY8, PA2G4, PACSIN1, PAG1, PALD1, PALLD, PALM2AKAP2, PAM, PARP8, PCBP3, PCED1B, PCLAF, PCNA, PCSK5, PDE3B, PDE4A, PDE4B, PDE4D, PDE7A, PDE7B, PDGFA, PDGFD, PDIA6, PDLIM1, PDLIM5, PDZD2, PDZD8, PEAK1, PECAM1, PFN1, PHGDH, PHLDB2, PHTF1, PIEZO2, PIK3AP1, PIK3CD, PIK3R1, PIK3R5, PIP4K2A, PITPNC1, PKIA, PKM, PLAC8, PLAGL1, PLAUR, PLCB1, PLCB4, PLD1, PLD4, PLEK, PLIN2, PLK2, PLXDC2, PMAIP1, POLA1, POLE, POLE2, POLQ, POLR2L, POU2F2, PPIA, PPIF, PPM1H, PPM1L, PPP1R12B, PPP1R16B, PPP1R9A, PPP2R3A, PRAG1, PRAM1, PRC1, PRDX1, PRDX2, PRELID1, PREX2, PRG2, PRIM2, PRKAR2B, PRKCA, PRKCB, PRKCE, PRKDC, PRKN, PROC, PROM1, PRR11, PRR16, PRSS57, PRTFDC1, PRTN3, PSD3, PSTPIP2, PTK2, PTMA, PTMS, PTPN14, PTPRD, PTPRE, PTPRJ, PTPRM, PTTG1, PUDP, PXDN, QTMAN, RAB11FIP1, RAB27B, RAB31, RAB32, RACGAP1, RAD51, RAD51AP1, RAD51B, RAN, RANBP1, RANBP17, RAP1GAP2, RAPGEF1, RASA3, RASAL2, RASGRP3, RASSF8, RBL1, RBM47, RBPMS, RCAN3, RCSD1, RETN, RETREG1, REXO2, RFX2, RFX3, RFX8, RGCC, RGS1, RGS2, RHBDL3, RHEX, RHOB, RIF1, RIN2, RIPOR3, RNASE2, RNASE3, RNF130, RNF150, RNF220, RNLS, ROBO1, RPL22L1, RPS6KA2, RPS6KA5, RRM1, RRM2, RTTN, RUBCNL, RUNX2, RUNX3, RXFP1, S100A10, S100A11, S100A4, S100A6, S100A9, S100Z, SAE1, SAMD12, SAMD4A, SAMHD1, SAMSN1, SAT1, SBF2, SCD5, SCPEP1, SDF2L1, SDK2, SEC24D, SEL1L3, SELL, SEMA3C, SEMA4D, SERPINB1, SERPINB8, SERPINB9, SERPINE2, SETBP1, SFMBT1, SFMBT2, SGPP1, SH3BGRL3, SH3BP5, SH3RF3, SHCBP1, SIPA1L1, SKA3, SKI, SLA, SLC12A6, SLC15A4, SLC16A10, SLC1A3, SLC22A15, SLC2A13, SLC2A3, SLC2A5, SLC38A1, SLC39A11, SLC39A8, SLC40A1, SLC41A2, SLC43A2, SLC44A1, SLC66A2, SLC7A11, SLC7A5, SLC8A1, SLCO3A1, SLCO5A1, SMC1A, SMC2, SMC4, SMIM14, SMIM24, SMYD3, SNCA, SNRPG, SNTB1, SNX25, SOCS3, SOD1, SORL1, SOS1, SOX4, SPC24, SPC25, SPECC1, SPI1, SPIB, SPINK2, SPIRE1, SPNS3, SPOCK3, SPRED1, SPRED2, SPSB1, SRGAP3, SRGN, SRM, SSX2IP, ST14, ST3GAL6, ST6GALNAC3, ST8SIA6, STARD9, STAT1, STAT4, STIL, STK32B, STK33, STMN1, STON2, STOX2, STXBP5, SUCLG2, SULF2, SUMF1, SUPT16H, SUPT3H, SVIL, SYNGR1, SYTL3, TACC3, TAF4B, TAFA2, TAMALIN, TANC1, TANC2, TASL, TBC1D12, TBC1D32, TBC1D8, TCF4, TCF7L2, TENT5A, TESC, TEX14, TFDP1, TFPI, TFR2, TFRC, TGFB1, TGFBR2, THBS1, TIAM1, TIGAR, TIMP1, TIPARP, TK1, TLE4, TMEM117, TMEM131L, TMEM141, TMEM14B, TMEM14C, TMEM163, TMEM164, TMPO, TMSB10, TMSB4X, TMTC2, TNFAIP3, TNFAIP8, TNFRSF10C, TNFRSF18, TNFRSF21, TNFSF13B, TNIK, TNNI2, TOMM40, TOP2A, TOX, TOX2, TPI1, TPK1, TPM1, TPM2, TPM4, TPSAB1, TPSB2, TPST1, TPX2, TRERF1, TRH, TRIM24, TROAP, TSC22D3, TSPAN14, TSPAN5, TSPOAP1, TST, TTC27, TTC28, TTC7A, TTK, TTN, TUBA1A, TUBA1B, TUBA1C, TUBA4A, TUBB, TUBB4B, TUBB6, TXK, TXNIP, TYMS, TYROBP, UBAC1, UBASH3B, UBE2C, UBE2E2, UBE2S, UBE2T, UGCG, UGGT2, UHRF1, UNG, UPP1, UROD, UST, VASP, VCL, VDR, VEGFA, VIM, VPREB1, VWDE, WDFY3, WDHD1, WDR49, WDR62, WDR76, WNT9A, WRN, WWC2, WWOX, XKR6, XRCC2, YBX1, ZBTB20, ZC3H12B, ZC4H2, ZCCHC7, ZEB1, ZEB2, ZFP36, ZFP36L1, ZFP36L2, ZFYVE28, ZGRF1, ZHX3, ZMYND8, ZNF331, ZNF367, ZNF438, ZNF503, ZNF704, ZNF804A, ZSWIM5, ZWINT
Column: 41588_2026_2751_MOESM4_ESM.xlsx-Table_S22_-_DEA_MDP_Baseline-Supplementary_Table_22_Differential_Gene_Expression_Analysis_-Baseline_MUT_vs_Baseline_WT

Genes (924): ABCA1, ABCB1, ABCC4, ABCC5, ABCG1, ABHD3, ABR, ABTB3, ACSL4, ACSM1, ACSM3, ACTB, ACTG1, ACTN1, ADAM28, ADAMTS6, ADARB1, ADGRE2, ADGRE5, ADGRG5, ADGRG6, AFF2, AFF3, AHCYL2, AHNAK, AHR, AIG1, AKAP13, AKAP19, AKR1C3, ALCAM, ALDH1A1, ALDH2, AMMECR1, ANGPT1, ANGPT2, ANK1, ANKH, ANKRD6, ANP32E, ANTXR2, ANXA1, ANXA2, AOAH, APBA2, APOLD1, APP, AREG, ARHGAP10, ARHGAP11A, ARHGAP11B, ARHGAP21, ARHGAP25, ARHGAP26, ARHGAP31, ARHGAP32, ARHGAP42, ARHGAP6, ARHGEF12, ARID5B, ARL15, ARL6IP1, ASAP1, ATAD2, ATAD5, ATF3, ATF7IP2, ATP10A, ATP10D, ATP11A, ATP2B1, ATP2C1, ATP5IF1, ATP5MC1, ATP5MC3, ATP7B, ATP8B4, AUTS2, AVP, BAALC, BACE2, BACH2, BANK1, BARD1, BASP1, BBS9, BCAR3, BCL2, BEX1, BHLHE40, BID, BIRC5, BLM, BLVRB, BMP2K, BOLA3, BRCA2, BRIP1, BTG2, C12orf75, C1QBP, CA2, CABLES1, CACNB2, CACYBP, CALCRL, CALM2, CALN1, CALR, CAMK1D, CAMKMT, CARD11, CARMIL1, CASK, CAST, CAT, CAVIN2, CCDC112, CCDC200, CCDC50, CCDC7, CCND3, CCSER1, CCT5, CCT6A, CD44, CD52, CD63, CD69, CD74, CD79B, CD83, CD9, CDC42BPA, CDC42BPB, CDCA4, CDK4, CDKN1C, CDKN2D, CDR2, CDT1, CEBPB, CELF2, CENPE, CENPF, CENPH, CENPK, CENPN, CENPP, CENPU, CENPW, CENPX, CEP126, CEP128, CEP152, CHAF1A, CHEK1, CHRM3, CHST11, CIITA, CITED2, CKB, CKS1B, CKS2, CLEC11A, CLU, CMTM5, CMTM8, CNKSR3, CNRIP1, CNTNAP2, COL14A1, COL24A1, CORO1A, COTL1, CPA3, CPB1, CPED1, CPPED1, CPQ, CPVL, CRACD, CRADD, CREB5, CRHBP, CRIM1, CRIP1, CRPPA, CSF1, CSF2RB, CSF3R, CSKMT, CST3, CTDSPL, CTNNAL1, CTNNBL1, CTSZ, CXCL2, CXCL3, CXCL8, CXCR4, CYB5D2, CYBA, CYP7B1, CYRIA, CYTH3, CYTL1, DAAM1, DAB1, DACH1, DAD1, DAPP1, DDI2, DDIT4, DENND1A, DEPTOR, DGKD, DHFR, DHRS3, DIAPH2, DISC1, DLC1, DLG2, DNAH14, DNAJC6, DNAJC9, DNM3, DNMT1, DNPH1, DOCK1, DOCK10, DOCK3, DOCK4, DOCK5, DOK6, DPH6, DPP10, DSCC1, DST, DTL, DTWD2, DTYMK, DUSP1, DUT, DYNC2H1, DYNLL1, ECE1, EEF1B2, EEPD1, EGR1, EIF3A, EIF5A, ELL2, ELMO1, ELN, ELOVL6, ELOVL7, ELP4, EMILIN2, EMP3, ENPP2, EPB41L2, EPOR, EPSTI1, EREG, ERG, ESR1, ETV3, ETV6, EVI5, EXOC6B, EXT1, FABP5, FAM107B, FAM13A, FAM171A1, FANCA, FANCC, FANCI, FBXL13, FBXL20, FBXW7, FCER1A, FCER1G, FCGRT, FCHSD2, FECH, FER, FERMT3, FGFR1, FHIT, FHL1, FIGN, FKBP4, FLT3, FNDC3B, FOS, FOSB, FOSL1, FOSL2, FOXO1, FREM1, FRY, FTH1, FXN, FYB1, GADD45A, GADD45B, GALC, GALNT3, GAPDH, GAS2, GATA1, GATA2, GCNT2, GLOD5, GLRX, GLRX5, GLUL, GMNN, GMPR, GNAI1, GNG11, GNG7, GP1BB, GPAT3, GPC5, GPHN, GRAMD1B, GRB10, GRK3, GRK5, GSN, GSTP1, GTSF1, GYPC, H1-0, H1-10, H1-2, H1-3, H1-4, H1-5, H2AC20, H2AC6, H2AX, H2AZ1, H3-3B, H3C2, H3C4, H4C3, HAVCR2, HBB, HBD, HCST, HDAC9, HDC, HDX, HEBP1, HELLS, HEMGN, HERPUD1, HFM1, HIP1, HIVEP3, HLA-DPA1, HLA-DPB1, HLA-DQA1, HLA-DQB1, HLA-DRA, HLA-DRB1, HLTF, HMBS, HMGA1, HMGB1, HMGB2, HMGN2, HMGN5, HNRNPA2B1, HNRNPAB, HNRNPLL, HPGD, HPGDS, HSP90AA1, HSP90AB1, HSP90B1, HSPA1A, HSPA5, HSPA8, HSPD1, HSPE1, HSPH1, ID1, ID2, IER2, IFI6, IFITM3, IGFBP7, IGLL1, IKZF2, IL1B, IL1RAP, IL7, IMMP2L, INPP4B, IQCJ-SCHIP1, IRF1, ISG15, ISOC2, ITGA2B, ITGA9, ITGB2, ITGB8, ITM2C, ITPR2, JUN, JUNB, KCNK6, KCNQ5, KEL, KHDRBS2, KIAA0825, KIAA1328, KIAA1958, KIF11, KIF14, KIF20B, KIT, KLF1, KLF2, KLF6, KLHL13, KNL1, KSR1, KYNU, L3MBTL4, LAMA2, LCA5, LCP1, LDHA, LDLRAD4, LEPR, LGALS1, LIG1, LIMCH1, LITAF, LMNA, LMNB1, LMO4, LPCAT3, LRIG1, LRMDA, LRRC75A, LRRC8C, LSP1, LST1, LTBP1, LXN, LYAR, LYN, LYZ, MACC1, MAD2L1, MAFF, MAGI2, MAGI3, MALRD1, MALT1, MAMDC2, MAML2, MAN1A1, MANF, MAP2K1, MAP2K2, MAP3K8, MARCHF3, MARCKS, MARCKSL1, MAST4, MASTL, MBOAT2, MCL1, MCM3, MCM4, MCM5, MCM6, MCM7, MCTP1, MCTP2, MDFIC, MDGA2, MDK, MDM2, MECOM, MED12L, MEF2A, MEF2C, MEIS1, MGST1, MICAL2, MICOS10, MIF, MIMS2, MINPP1, MIPOL1, MKI67, MLLT3, MMRN1, MMS22L, MOB1B, MOB3B, MPC2, MPO, MPP7, MPST, MRPL12, MRPS34, MT-CO2, MT-CO3, MT-ND5, MT1X, MT2A, MTCL1, MTHFD1L, MTSS1, MYADM, MYC, MYCN, MYH10, MYO1D, MYO1F, NAA38, NAALADL2, NAMPT, NASP, NAV1, NBEA, NCAPG2, NCS1, NDC1, NDUFS5, NECAB1, NEDD4L, NEGR1, NFIA, NFIB, NFIL3, NFKB1, NFKBIA, NFKBIZ, NHSL1, NIBAN1, NKAIN2, NLGN1, NME1, NME4, NMNAT3, NOP10, NPDC1, NPW, NR4A1, NR4A2, NR4A3, NRG4, NRGN, NUCKS1, NUCLEOLIN, NUSAP1, OAT, ODC1, OPHN1, ORC6, OSBPL3, OSBPL6, OTUD7A, P2RY14, P2RY8, PA2G4, PAG1, PALM2AKAP2, PAM, PARD3B, PARP8, PBX1, PCBP3, PCDH9, PCLAF, PCNA, PDE3A, PDE3B, PDE4B, PDE4D, PDE5A, PDE7A, PDGFD, PDIA6, PDLIM1, PDLIM5, PDZD2, PDZD8, PEAK1, PECAM1, PFN1, PHGDH, PHLDB2, PHTF1, PIEZO2, PIK3AP1, PIK3CD, PIK3R1, PIK3R5, PIP4K2A, PIP5K1B, PITPNC1, PKIA, PKM, PLAC8, PLAGL1, PLAUR, PLCB1, PLCB4, PLD1, PLEK, PLIN2, PLXDC2, PMAIP1, POLA1, POLE, POLE2, POLR2L, POU2F2, PPIA, PPIF, PPM1H, PPM1L, PPP1R12B, PPP1R14A, PPP1R16B, PPP1R9A, PPP2R3A, PRC1, PRDM16, PRDX1, PRDX2, PRELID1, PREX2, PRIM2, PRKAR2B, PRKCA, PRKCB, PRKCE, PRKDC, PRKG1, PRKG2, PRKN, PROM1, PRR11, PRR16, PRSS57, PRTFDC1, PSD3, PSTPIP2, PTH2R, PTK2, PTMA, PTMS, PTPRD, PTPRE, PTPRM, PTTG1, PUDP, QTMAN, RAB11FIP1, RAB27B, RAB32, RAD51B, RAN, RANBP1, RANBP17, RAP1GAP2, RAPGEF1, RASA3, RASAL2, RASGRP3, RBL1, RBPMS, RCAN3, RCSD1, REXO2, RFX2, RFX3, RGCC, RGS1, RGS16, RGS18, RGS2, RHEX, RHOB, RIF1, RIN2, RIPOR3, RNF130, RNF150, RNF220, RNLS, RPL22L1, RPS6KA2, RPS6KA5, RRM1, RTN2, RTTN, RUNX2, RUNX3, RXFP1, RYR3, S100A10, S100A11, S100A4, S100A6, SACK1D, SAE1, SAMD12, SAMD4A, SAMSN1, SAT1, SBF2, SCD5, SCML4, SDF2L1, SEC24D, SEL1L3, SELL, SEMA3C, SEMA4D, SERPINB1, SERPINB9, SERPINE2, SFMBT2, SGCZ, SGIP1, SGPP1, SH3BGRL3, SH3GL3, SIPA1L1, SKAP1, SKI, SLA, SLC12A6, SLC14A1, SLC15A4, SLC22A15, SLC24A3, SLC2A1, SLC2A13, SLC2A3, SLC38A1, SLC39A11, SLC39A8, SLC40A1, SLC43A2, SLC44A1, SLC66A2, SLC7A5, SLC8A3, SLC9A9, SLCO3A1, SMC1A, SMC2, SMC4, SMIM1, SMIM24, SMYD3, SNCA, SNED1, SNRPG, SNTB1, SNX25, SOCS3, SOD1, SORBS1, SORL1, SOS1, SOX4, SPECC1, SPI1, SPINK2, SPIRE1, SPOCK3, SPRED1, SPRED2, SPTA1, SRGAP3, SRGN, SRM, SSX2IP, ST3GAL6, ST8SIA6, STARD9, STAT1, STAT4, STK32B, STK33, STMN1, STON2, STXBP5, STXBP6, SUCLG2, SUMF1, SUPT16H, SUPT3H, SVIL, SYNGR1, SYTL3, TACC3, TAF4B, TAFA2, TAMALIN, TANC1, TANC2, TBC1D32, TCF4, TCF7L2, TENT5A, TESC, TEX14, TFDP1, TFPI, TFR2, TFRC, TGFB1, TGFBR2, THBS1, THRB, TIMP1, TIMP3, TIPARP, TLE4, TMEM117, TMEM131L, TMEM141, TMEM14B, TMEM14C, TMEM163, TMEM164, TMOD1, TMPO, TMSB10, TMSB4X, TNFAIP3, TNFAIP8, TNFSF13B, TNIK, TOMM40, TOX, TPI1, TPK1, TPM1, TPM4, TPSAB1, TPSB2, TPST1, TPX2, TRERF1, TRIM2, TRIM24, TSC22D3, TSPAN14, TSPAN5, TST, TTC27, TTC28, TTC7A, TTLL7, TUBA1A, TUBA1B, TUBA1C, TUBB, TUBB4B, TUBB6, TXK, TXNIP, TYMS, TYROBP, UBAC1, UBASH3B, UBE2E2, UBE2S, UGGT2, UROD, VASP, VCL, VEGFA, VIM, VWDE, VWF, WDFY3, WDHD1, WDR49, WDR76, WRN, WT1, WWC2, WWOX, XKR6, YBX1, ZBTB16, ZBTB20, ZC3H12B, ZC4H2, ZCCHC7, ZEB1, ZEB2, ZFP36, ZFP36L1, ZFP36L2, ZFYVE28, ZHX3, ZMYND8, ZNF331, ZNF385D, ZNF438, ZNF704, ZNF804A, ZNF804B, ZSWIM5
Column: 41588_2026_2751_MOESM4_ESM.xlsx-Table_S22_-_DEA_MEP_Baseline-Supplementary_Table_22_Differential_Gene_Expression_Analysis_-Baseline_MUT_vs_Baseline_WT

Genes (1106): ABCA1, ABCB1, ABCC4, ABCC5, ABCG1, ABHD3, ABR, ABTB3, ACSL4, ACSM3, ACTB, ACTG1, ACTN1, ADAM28, ADAMTS3, ADAMTS6, ADARB1, ADGRE2, ADGRE5, ADGRG5, ADGRG6, AFF3, AHCYL2, AHNAK, AHR, AHSP, AIG1, AKAP12, AKAP13, AKAP19, AKR1C3, ALCAM, ALDH1A1, ALDH2, AMMECR1, ANGPT1, ANGPT2, ANK1, ANKH, ANKRD6, ANLN, ANP32E, ANTXR2, ANXA1, ANXA2, AOAH, APBA2, APOC1, APOLD1, APP, AREG, ARHGAP10, ARHGAP11A, ARHGAP11B, ARHGAP21, ARHGAP25, ARHGAP26, ARHGAP31, ARHGAP32, ARHGAP42, ARHGAP6, ARHGEF12, ARID5B, ARL15, ARL6IP1, ASAP1, ASAP2, ASF1B, ASPM, ATAD2, ATAD5, ATF3, ATF7IP2, ATP10A, ATP10D, ATP11A, ATP2B1, ATP2C1, ATP5IF1, ATP5MC1, ATP5MC3, ATP7B, ATP8B4, AURKA, AURKB, AUTS2, AVP, BAALC, BACE2, BACH2, BANK1, BARD1, BASP1, BBS9, BCAR3, BCL2, BEX1, BHLHE40, BID, BIRC5, BLM, BLVRB, BMP2K, BMP6, BOLA3, BRCA1, BRCA2, BRIP1, BTG2, BUB1, BUB1B, C12orf75, C1QBP, CA1, CA2, CABLES1, CACNB2, CACYBP, CALM2, CALN1, CALR, CAMK1, CAMK1D, CAMKMT, CARD11, CARMIL1, CASK, CAST, CAT, CAVIN2, CCDC112, CCDC150, CCDC200, CCDC50, CCDC7, CCL5, CCNA2, CCNB1, CCNB2, CCND1, CCND3, CCNE2, CCSER1, CCT5, CCT6A, CD36, CD44, CD52, CD63, CD69, CD74, CD79B, CD83, CD9, CDC20, CDC25C, CDC42BPA, CDC42BPB, CDC45, CDC6, CDCA2, CDCA3, CDCA4, CDCA5, CDCA8, CDK1, CDK4, CDKN1A, CDKN1C, CDKN2D, CDKN3, CDR2, CDT1, CEBPB, CELF2, CENPA, CENPE, CENPF, CENPH, CENPK, CENPM, CENPN, CENPP, CENPU, CENPW, CENPX, CEP128, CEP152, CEP55, CFD, CHAF1A, CHEK1, CHRM2, CHRM3, CHST11, CHSY3, CIB2, CIP2A, CIT, CITED2, CITED4, CKAP2L, CKB, CKS1B, CKS2, CLEC11A, CLEC1B, CLSPN, CLU, CMTM5, CMTM8, CNKSR3, CNRIP1, CNTNAP2, COCH, COL24A1, CORO1A, COTL1, CPA3, CPB1, CPED1, CPPED1, CPQ, CPVL, CR1L, CRACD, CRADD, CREB5, CRHBP, CRIP1, CRPPA, CSF1, CSF2RB, CSKMT, CST3, CST7, CTDSPL, CTNNAL1, CTNNBL1, CTSZ, CTTN, CXCL2, CXCL3, CXCL8, CXCR4, CYB5D2, CYBA, CYP7B1, CYRIA, CYTH3, CYTL1, DAAM1, DACH1, DAD1, DAPK2, DAPP1, DCLK2, DDAH1, DDI2, DDIT4, DENND1A, DEPDC1, DEPTOR, DFFB, DGKD, DGKH, DHFR, DHRS3, DIAPH2, DIAPH3, DISC1, DIXDC1, DLC1, DLG2, DLGAP5, DNA2, DNAH14, DNAJA4, DNAJC6, DNAJC9, DNM3, DNMT1, DNPH1, DOCK1, DOCK10, DOCK3, DOCK4, DOCK5, DOK6, DPH6, DPP10, DSCC1, DST, DTL, DTWD2, DTYMK, DUSP1, DUSP6, DUT, DYNC1I1, DYNC2H1, DYNLL1, E2F1, E2F2, E2F7, E2F8, ECE1, EEF1B2, EEPD1, EGR1, EIF3A, EIF5A, ELL2, ELMO1, ELOVL6, ELOVL7, ELP4, EMILIN2, EMP3, EPB41L2, EPOR, EPS8, EPSTI1, EREG, ERG, ESAM, ESCO2, ETV3, ETV6, EVI5, EXO1, EXOC3L2, EXOC6B, EXT1, FABP5, FAM107B, FAM111B, FAM13A, FAM171A1, FANCA, FANCC, FANCD2, FANCI, FBXL20, FBXO5, FBXW7, FCER1A, FCER1G, FCGR2A, FCGRT, FCHSD2, FECH, FEN1, FER, FERMT3, FGFR1, FGR, FHIT, FHL1, FIGN, FKBP4, FNDC3B, FOS, FOSB, FOSL1, FOSL2, FOXM1, FOXO1, FREM1, FRY, FTH1, FXN, FYB1, GAD1, GADD45A, GADD45B, GAL, GALC, GALNT14, GAPDH, GATA1, GATA2, GCNT2, GFI1B, GINS2, GLOD5, GLRX, GLRX5, GLUL, GMNN, GMPR, GNAI1, GNG11, GNG7, GP1BA, GP1BB, GP9, GPAT3, GPC5, GPC6, GPHN, GPR137C, GPR183, GRAMD1B, GRB10, GRK3, GRK5, GSN, GSTP1, GTSE1, GTSF1, GYPC, H1-0, H1-10, H1-2, H1-3, H1-4, H1-5, H2AC11, H2AC12, H2AC13, H2AC14, H2AC16, H2AC17, H2AC20, H2AC6, H2AX, H2AZ1, H2BC9, H3-3B, H3C10, H3C2, H3C4, H3C7, H3C8, H4C3, HAVCR2, HBB, HBD, HBEGF, HBG1, HBG2, HBQ1, HCST, HDAC9, HDX, HEBP1, HELLS, HEMGN, HERPUD1, HES6, HFM1, HIP1, HIVEP3, HJURP, HLA-DPA1, HLA-DPB1, HLA-DQA1, HLA-DQB1, HLA-DRA, HLA-DRB1, HLTF, HMBS, HMGA1, HMGB1, HMGB2, HMGN2, HMGN5, HMMR, HNRNPA2B1, HNRNPAB, HNRNPLL, HPGD, HPGDS, HSP90AA1, HSP90AB1, HSP90B1, HSPA1A, HSPA5, HSPA8, HSPD1, HSPE1, HSPH1, ID1, ID2, IER2, IER3, IFI6, IFITM3, IGFBP2, IGFBP7, IGLL1, IKZF2, IL12RB2, IL1B, IL1RAP, IL7, IMMP2L, INCENP, INPP4B, IQCJ-SCHIP1, IRF1, ISG15, ISOC2, ITGA2, ITGA2B, ITGA9, ITGB2, ITGB3, ITGB5, ITGB8, ITM2C, ITPKA, ITPR2, JAM3, JAZF1, JUN, JUNB, KALRN, KAZN, KCNK6, KCNQ5, KEL, KHDRBS2, KIAA0825, KIAA1328, KIAA1958, KIF11, KIF14, KIF15, KIF18B, KIF20B, KIF23, KIF2C, KIF4A, KIFC1, KIT, KLF1, KLF2, KLF6, KLHL13, KNL1, KSR1, KYNU, L3MBTL4, LAMA2, LAT, LCA5, LCP1, LDHA, LDLRAD3, LDLRAD4, LEPR, LGALS1, LGALSL, LHFPL6, LIG1, LITAF, LMNA, LMNB1, LMO4, LPCAT3, LRIG1, LRMDA, LRRC75A, LRRC8C, LSP1, LST1, LTB, LTBP1, LXN, LYAR, LYN, LYZ, MACC1, MAD2L1, MAFF, MAGI1, MAGI2, MAGI3, MALRD1, MALT1, MAML2, MAN1A1, MANF, MAP2K1, MAP2K2, MAP3K8, MARCHF3, MARCKS, MARCKSL1, MAST4, MASTL, MB21D2, MBOAT2, MCL1, MCM10, MCM3, MCM4, MCM5, MCM6, MCM7, MCOLN2, MCTP1, MCTP2, MDK, MDM2, MECOM, MED12L, MEF2A, MEF2C, MEIS1, MELK, MGST1, MICAL2, MICOS10, MIF, MIMS2, MINPP1, MIPOL1, MKI67, MLF1, MLLT3, MMRN1, MMS22L, MND1, MOB1B, MOB3B, MPC2, MPO, MPP7, MPST, MRPL12, MRPS34, MT-CO2, MT-CO3, MT-ND5, MT1E, MT1X, MT2A, MTCL1, MTHFD1L, MTSS1, MXD3, MYADM, MYBL2, MYC, MYCN, MYH10, MYL4, MYL9, MYLK, MYO1D, MYO1F, NAA38, NAALADL2, NAMPT, NASP, NBEA, NCAPG, NCAPG2, NCAPH, NCKAP1, NCS1, NDC1, NDC80, NDUFS5, NEDD4L, NEDD9, NEGR1, NEK2, NFIA, NFIB, NFIL3, NFKB1, NFKBIA, NFKBIZ, NHSL1, NIBAN1, NID1, NKAIN2, NLGN1, NME1, NME4, NMNAT3, NOP10, NOS1AP, NPDC1, NPW, NR4A1, NR4A2, NR4A3, NRGN, NUCKS1, NUCLEOLIN, NUF2, NUP62CL, NUSAP1, OAT, ODC1, OLFM3, OPHN1, ORC1, ORC6, OSBPL3, OSBPL6, OTULINL, P2RY14, P2RY8, PA2G4, PAG1, PALM2AKAP2, PAM, PAPSS2, PARD3, PARD3B, PARP8, PBX1, PCBP3, PCDH9, PCLAF, PCNA, PDE3A, PDE3B, PDE4B, PDE4D, PDE5A, PDE7A, PDGFD, PDIA6, PDLIM1, PDLIM5, PDZD2, PDZD8, PEAK1, PECAM1, PF4, PFN1, PHGDH, PHTF1, PIEZO2, PIK3AP1, PIK3CD, PIK3R1, PIK3R5, PIP4K2A, PIP5K1B, PITPNC1, PKIA, PKM, PLAC8, PLAGL1, PLAUR, PLCB1, PLCB4, PLEK, PLEKHG1, PLIN2, PLK1, PLXDC2, PMAIP1, POLA1, POLE, POLE2, POLQ, POLR2L, POU2F2, PPBP, PPIA, PPIF, PPM1H, PPM1L, PPP1R12B, PPP1R14A, PPP1R16B, PPP1R9A, PPP2R3A, PRC1, PRDX1, PRDX2, PRELID1, PRIM2, PRKAR2B, PRKCA, PRKCB, PRKCE, PRKDC, PRKG1, PRKG2, PRKN, PROM1, PROS1, PRR11, PRR16, PRSS57, PRTFDC1, PRTN3, PSD3, PSTPIP2, PTGER3, PTGS2, PTK2, PTMA, PTMS, PTPRD, PTPRE, PTPRJ, PTPRM, PTTG1, PUDP, QTMAN, RAB11FIP1, RAB27B, RAB31, RAB32, RACGAP1, RAD51, RAD51AP1, RAD51B, RAN, RANBP1, RANBP17, RAP1GAP2, RAPGEF1, RASA3, RASAL2, RASGRP3, RBL1, RBPMS, RBPMS2, RCAN3, RCSD1, REXO2, RFX2, RFX3, RGCC, RGS1, RGS16, RGS18, RGS2, RGS6, RHAG, RHOB, RIF1, RIN2, RIPOR3, RNF130, RNF220, RNLS, ROBO1, RPL22L1, RPS6KA2, RPS6KA5, RRM1, RRM2, RTKN2, RTN1, RTN2, RTTN, RUNX2, RUNX3, RXFP1, RYR3, S100A10, S100A11, S100A4, S100A6, SACK1D, SACK1F, SAE1, SAMD12, SAMD4A, SAMSN1, SAT1, SBF2, SCD5, SCPEP1, SDF2L1, SEC24D, SEL1L3, SELL, SELP, SEMA3C, SEMA4D, SERPINB1, SERPINB9, SERPINE1, SERPINE2, SFMBT1, SFMBT2, SGIP1, SGPP1, SH3BGRL3, SH3BP5, SH3GL3, SHCBP1, SIPA1L1, SKA3, SKAP1, SKI, SLA, SLC12A6, SLC15A4, SLC22A15, SLC22A23, SLC24A3, SLC25A21, SLC2A1, SLC2A13, SLC2A3, SLC38A1, SLC39A11, SLC39A8, SLC40A1, SLC44A1, SLC66A2, SLC7A5, SLC8A3, SLC9A9, SLCO3A1, SMC1A, SMC2, SMC4, SMIM1, SMIM10, SMIM24, SMYD3, SNCA, SNED1, SNRPG, SNTB1, SNX25, SOCS3, SOD1, SORBS1, SORL1, SOS1, SOX4, SPC24, SPC25, SPECC1, SPI1, SPIRE1, SPOCK3, SPRED1, SPRED2, SPTA1, SPTB, SPX, SRGAP1, SRGN, SRM, SSX2IP, ST3GAL6, ST6GAL2, ST8SIA6, STARD9, STAT1, STAT4, STIL, STK32B, STK33, STMN1, STON2, STXBP5, SUCLG2, SUMF1, SUPT16H, SUPT3H, SVIL, SYNGR1, SYTL3, TACC3, TAF4B, TAFA2, TAMALIN, TANC1, TANC2, TBC1D32, TCF4, TCF7L2, TENT5A, TESC, TEX14, TFDP1, TFPI, TFR2, TFRC, TGFB1, TGFBR2, THBS1, THRB, TIMP1, TIMP3, TIPARP, TK1, TLE4, TMEM117, TMEM131L, TMEM141, TMEM14B, TMEM14C, TMEM163, TMEM164, TMOD1, TMPO, TMSB10, TMSB15A, TMSB4X, TNFAIP3, TNFAIP8, TNFRSF4, TNFSF13B, TNIK, TOMM40, TOP2A, TOX, TPI1, TPK1, TPM1, TPM2, TPM4, TPSAB1, TPSB2, TPST1, TPX2, TRERF1, TRHDE, TRIM24, TROAP, TRPC6, TSC22D3, TSPAN14, TSPAN5, TST, TTC27, TTC28, TTC7A, TTK, TTLL7, TUBA1A, TUBA1B, TUBA1C, TUBA4A, TUBB, TUBB4B, TUBB6, TXK, TXNIP, TYMS, TYROBP, UBAC1, UBASH3B, UBE2C, UBE2E2, UBE2S, UBE2T, UGCG, UGGT2, UHRF1, UNG, UPP1, UROD, UST, VASP, VCL, VDR, VEGFA, VIM, VWDE, VWF, WDFY3, WDHD1, WDR62, WDR76, WRN, WT1, WWC2, WWOX, XK, XKR6, XRCC2, YBX1, ZBTB16, ZBTB20, ZC4H2, ZCCHC7, ZEB1, ZEB2, ZFP36, ZFP36L1, ZFP36L2, ZFPM2, ZFYVE28, ZGRF1, ZHX3, ZMYND8, ZNF331, ZNF367, ZNF385D, ZNF438, ZNF704, ZNF804A, ZNF804B, ZSWIM5, ZWINT
Column: 41588_2026_2751_MOESM4_ESM.xlsx-Table_S22_-_DEA_MkP_Baseline-Supplementary_Table_22_Differential_Gene_Expression_Analysis_-Baseline_MUT_vs_Baseline_WT

Paper: PMC13754601 (part 9 of 19)
